Paper: PMC8443595 (part 1 of 4)
Gene lists read by software from the paper's tables and supplementary files (Rummagene). Names were converted to human gene symbols, whatever the organism studied; row order is not kept.

Column: 41598_2021_97418_MOESM1_ESM.docx-1-Gene_symbol
Caption: OCD, GAD, SAD, specific phobia and panic disorder, were extracted from DisGeNET56 (Supplementary Table **S1**)  Supplementary Information 1
Genes (36): ADORA2A, APP, BRCA1, CADPS2, CALM1, CALR, CANX, CLIC6, COMT, DRD2, EPB41, ESR1, EWSR1, GNAI2, GNAI3, GNAZ, GNB5, GRB2, HSPA1A, JUNB, KCNJ9, KMT2A, MAPK1, MAPK3, PIN1, PPP1R9B, PRKCA, SLC6A4, SMAD3, SORT1, STX1A, UBC, UBE2I, XRCC6, YBX1, YWHAH

Column: 41598_2021_97418_MOESM2_ESM.xlsx-GAD-PPIs-Protein_1
Caption: (BioGRID)60. The GAD, SAD, PTSD, specific phobia, OCD, and panic disorder interactomes (Supplementary Data **S1**)  Supplementary Information 2
Genes (412): A2M, ADA, ADCY5, ADORA2A, ADRA1A, ADRB2, AKT1, APC, APOA1, APOB, APP, AR, ARF1, ARF6, ARFGAP1, ARL6IP1, ATP12A, ATP2A2, ATP5F1C, BAD, BAG1, BAG6, BAK1, BANP, BAX, BCAP31, BCL2, BCL2L1, BCL2L11, BDNF, BID, BIK, BLK, BMF, BNIP2, BNIP3, BNIP3L, BRCA1, CALM1, CALR, CANX, CAPN2, CASP3, CASP7, CASP8, CASP9, CAV1, CBL, CD247, CD3E, CD4, CD74, CDC27, CDK1, CDK2, CEBPA, CEBPB, CENPB, CHD3, CKS1B, CLK1, CLTA, COMT, COPB1, COPB2, COPS5, COPS6, CPE, CPT1A, CRBN, CREB1, CREB3, CREB3L1, CREBBP, CRH, CRHR1, CRMP1, CRYAB, CSH1, CSK, CSNK1D, CTSB, CTSD, CTSE, CYCS, DAPK1, DAPK3, DAXX, DDR1, DLG4, DLGAP1, DNAJB11, DNAJC3, DNAL4, DOCK3, DPH1, DRD2, DRD3, DYNC1I1, DYNLL1, DYNLL2, EEF1B2, EEF1G, EFHC2, EGFR, EPB41, EPB41L1, EPB41L2, ERN1, ERP29, ESR1, ETS1, ETS2, EWSR1, F10, F8, FCHSD2, FKBP4, FKBP8, FLNA, FTH1, FYN, GAD1, GAD2, GCK, GCKR, GIPC1, GIT1, GJA1, GJA3, GJA5, GLP1R, GLUL, GNA11, GNA15, GNAI1, GNAI2, GNAI3, GNAO1, GNAQ, GNAS, GNAZ, GNB1, GNB2, GPHN, GPRIN2, GRB2, GRIA1, GRIA2, H3C1, HDAC1, HDAC6, HLA-C, HLA-DQA2, HLA-DQB1, HMBOX1, HMGB1, HMGB2, HMOX2, HNRNPA1, HNRNPD, HNRNPU, HOMER3, HRAS, HSP90AA1, HSP90AB1, HSPA1A, HSPA5, HSPA8, HSPB1, HSPBP1, HSPD1, HTR2A, ID2, IDE, IFNGR2, IGF1R, IGFBP7, INS, INSR, ITM2B, ITPR1, JAK2, JUN, JUNB, KAT5, KCNJ6, KDM5A, KMT2A, KPNA2, KRAS, KRT18, KRT31, KRT40, KRT8, KRTAP3-2, KRTAP5-9, LCK, LIG1, LITAF, LMNA, LPXN, LRP2, MAGEA3, MAOA, MAP3K5, MAPK1, MAPK14, MAPK3, MAPK6, MAPK7, MAPK8, MC4R, MDM2, MED1, MED14, MEOX2, MEP1A, MEP1B, MPDZ, MRPL28, MSX2, MTNR1A, MTNR1B, MTUS2, MYC, MYO5A, NCAM1, NCK1, NCOA1, NCOA3, NCOA4, NCOA6, NCOR1, NCOR2, NDUFS4, NEDD4L, NFKB1, NFKB2, NME3, NMI, NOS3, NPFF, NPY, NR0B1, NR0B2, NR1H2, NR1H3, NR2F2, NR2F6, NR3C1, NR3C2, NR4A1, NRAS, NRIP1, NSF, NTF3, NTRK2, NTRK3, NUCLEOLIN, ONECUT1, OSGEP, PAK1, PARP1, PAWR, PBX1, PCNA, PFKFB2, PIAS2, PIN1, PMAIP1, PMCH, PML, POU1F1, POU2F1, POU2F2, PPARA, PPARGC1A, PPID, PPP1CA, PPP2CA, PPP2CB, PPP3CA, PPP3CC, PPP5C, PRDX3, PRKACA, PRKCA, PRKCB, PRKCD, PRKCE, PRKCG, PRKCSH, PRKCZ, PRKDC, PRKG1, PRKN, PRNP, PSEN1, PSMC3, PSMC6, PSMD9, PSME3, PTEN, PTMS, PXN, RAB2A, RABAC1, RACK1, RAD9A, RAF1, RAN, RANBP9, RAP1B, RARA, RASGRP3, RB1, RBM14, REEP5, RELA, RGS2, RHOU, RPN1, RPS6KA3, RXRB, SCN5A, SECISBP2L, SERPINB5, SET, SF1, SFN, SGTA, SKAP1, SKP2, SLC25A4, SLC6A3, SLC6A4, SMAD3, SMARCA2, SMARCA4, SMARCB1, SMARCC1, SMARCD1, SMARCE1, SMN1, SOD1, SQSTM1, SRC, SREBF2, SRPK1, SRPK2, STAT3, STAT5A, STAT5B, STK3, STMN1, STUB1, STX1A, SUMO1, SVIL, SYT1, TADA2A, TBP, TCF3, TCF4, TDG, TGFB1I1, TGFBR1, TGFBR2, THAP10, TJP1, TNFRSF1A, TOMM20, TP53, TP53BP2, TPO, TRA, TRAF2, TRIM23, TRIM24, TRIM28, TRIM42, TRIP13, TRIP6, TSG101, TSHR, TXN, TXN2, TXNDC11, UBB, UBC, UBE2G2, UBE2I, UBE2K, UBE2L3, UBE3A, UBQLN1, UBQLN4, USP14, VAV1, VHL, WT1, XIAP, XRCC6, XRN2, YBX1, YWHAB, YWHAH, YY1, ZAP70, ZBTB16, ZBTB48

Column: 41598_2021_97418_MOESM2_ESM.xlsx-GAD-PPIs-Protein_2
Caption: (BioGRID)60. The GAD, SAD, PTSD, specific phobia, OCD, and panic disorder interactomes (Supplementary Data **S1**)  Supplementary Information 2
Genes (549): AATF, ABCC1, ACE, ADORA2A, AGO3, AGTRAP, AHCYL1, ANKS1B, APOB, APP, AR, ARF6, ARFGAP1, ARL6IP1, ARPC5, ATP5F1C, AVEN, BAD, BAG1, BAG3, BAG4, BAG6, BANP, BAX, BBC3, BBS10, BCAP31, BCAR1, BCL2, BCL2L1, BCL2L10, BCL2L11, BCL2L12, BCL2L14, BCLAF1, BDNF, BECN1, BFAR, BID, BIK, BLK, BMF, BNIP1, BNIP2, BNIP3, BNIP3L, BNIPL, BRCA1, C1orf94, CADPS, CADPS2, CALM1, CALR, CANX, CAPN2, CASP12, CASP3, CASP7, CASP8, CASP9, CAV1, CBL, CCDC136, CD4, CD74, CDC27, CDK1, CDK2, CEBPA, CEBPB, CENPB, CEP126, CHD3, CHD9, CKS1B, CLIC6, CMTM5, CNST, COMT, COPB1, COPB2, COPS5, COPS6, CPE, CPT1A, CRBN, CREB1, CREB3, CREB3L1, CREBBP, CRHR1, CRMP1, CRYAB, CSK, CSNK1D, CTSB, CTSD, CTSE, CYCS, DAP3, DAPK1, DAXX, DCAF6, DDX24, DDX54, DLGAP1, DNAJB11, DNAJC1, DNAJC10, DNAJC3, DNMT3L, DOCK3, DPYSL5, DRD2, DTD1, DUOX1, DUSP21, DYNLL1, DYNLL2, ECD, EEF1B2, EEF1G, EFHC2, EGFR, EIF2AK3, EIF3F, EIF3L, ELSPBP1, EPB41, EPB41L1, EPB41L2, ERN1, ERP29, ESR1, ETS1, ETS2, EWSR1, F10, F11R, F8, FAM161B, FBXO45, FCHSD2, FKBP4, FKBP8, FLNA, FTH1, FYN, FZD5, GAD1, GAD2, GCKR, GDE1, GHRL, GIPC1, GIT1, GJA1, GJA3, GJA5, GLP1R, GNA11, GNA15, GNAI1, GNAI2, GNAI3, GNAO1, GNAQ, GNAS, GNAZ, GNB1, GNB2, GNB5, GPHN, GPRIN2, GRB2, GRIA1, GRIA2, GRIP1, H3C1, HAAO, HAUS5, HDAC1, HDAC6, HLA-C, HLA-DQA2, HLA-DQB1, HMBOX1, HMGB1, HMGB2, HMOX2, HNRNPA1, HNRNPD, HNRNPU, HOMER3, HRAS, HRK, HSP90AA1, HSP90AB1, HSPA1A, HSPA5, HSPA8, HSPB1, HSPBP1, HSPD1, HTR2A, HTR3A, ID2, IDE, IER3IP1, IFNGR2, IGF1R, IHO1, INPP5K, INS, INSR, ITM2B, ITPR1, JAK2, JUN, JUNB, KAT5, KCNJ6, KCNJ9, KDM5A, KLK8, KMT2A, KPNA2, KRAS, KRT14, KRT18, KRT31, KRT40, KRT8, KRTAP3-2, KRTAP5-9, KRTCAP3, LCK, LCT, LDAF1, LDLR, LIG1, LITAF, LMNA, LPXN, LRFN1, LRIF1, LRP2, MAFF, MAL2, MAP1A, MAP3K5, MAPK1, MAPK11, MAPK14, MAPK15, MAPK3, MAPK6, MAPK7, MAPK8, MBTPS1, MDM2, MED1, MED14, MED25, MEOX2, MEP1B, METTL18, METTL21A, MEX3D, MOAP1, MON1A, MORN3, MPDZ, MRPL28, MSX2, MTNR1A, MTNR1B, MTUS2, MYC, MYO5A, NCAM1, NCK1, NCKIPSD, NCOA1, NCOA2, NCOA3, NCOA4, NCOA6, NCOR1, NCOR2, NCS1, NDRG1, NDUFB10, NDUFS4, NEDD4L, NFKB1, NFKB2, NINL, NIPSNAP1, NLRP1, NME3, NMI, NMT2, NOS3, NPFF, NPFFR2, NPY, NPY1R, NPY2R, NPY5R, NR0B2, NR1H2, NR1H3, NR2E3, NR2F2, NR3C1, NR3C2, NR4A1, NRAS, NRIP1, NSF, NTF3, NTRK2, NTRK3, NUCLEOLIN, NUP54, ONECUT1, OSGEP, OSR1, PAK1, PARK7, PAWR, PBX1, PCNA, PCSK7, PDE1A, PELP1, PFKFB2, PFKFB3, PIAS2, PIN1, PKMYT1, PMAIP1, PMCH, PML, POLR1D, PON2, POU1F1, POU2F1, POU2F2, PPARA, PPARGC1A, PPID, PPP1CA, PPP1R9B, PPP2CA, PPP2CB, PPP2R5A, PPP3CA, PPP3CC, PPP5C, PRDX3, PRKACA, PRKCA, PRKCB, PRKCD, PRKCE, PRKCG, PRKCSH, PRKCZ, PRKDC, PRKG1, PRKN, PRNP, PRPF6, PSEN1, PSMC3, PSMC3IP, PSMC6, PSMD9, PSME3, PTEN, PTGES3, PTMS, PTPN22, PXN, RAB2A, RABAC1, RACK1, RAD54L2, RAD9A, RAF1, RAN, RANBP9, RAP1B, RARA, RASGRP3, RB1, RBM14, RDX, REDIC1, REEP5, RELA, RFPL2, RGS2, RGS20, RHOU, RIN3, RNF14, RNF183, RPN1, RPS6KA3, RRAS, RRAS2, RTN4, RXRB, S100A1, SCN5A, SEC61A1, SEC63, SERPINB5, SET, SF1, SFN, SGSM3, SGTA, SH3BP4, SHKBP1, SIL1, SKAP1, SKP2, SLC30A8, SLC5A7, SLC6A3, SLC6A4, SMAD3, SMARCA2, SMARCA4, SMARCB1, SMARCC1, SMARCD1, SMARCE1, SMN1, SOD1, SORT1, SPIN2A, SPNS1, SPSB1, SPSB2, SPSB4, SQSTM1, SRA1, SRC, SREBF2, SRPK1, SRPK2, SSTR5, STAT3, STAT5A, STAT5B, STK3, STMN1, STRN3, STUB1, STX1A, SUMO1, SUMO4, SVIL, SYT1, SYTL4, SYVN1, TADA2A, TAOK3, TBP, TCERG1, TCF3, TCF4, TDG, TFPT, TG, TGFB1I1, TGFBR1, TGFBR2, THAP1, TJP1, TMBIM6, TMEM132A, TMEM62, TMF1, TNFRSF1A, TNIP2, TNS4, TOMM20, TP53, TP53AIP1, TP53BP2, TRA, TRAF2, TRIM24, TRIM28, TRIM39, TRIM42, TRIP13, TRIP6, TSG101, TSHR, TSPAN15, TUBB2B, TXN, TXN2, TXNDC11, TXNDC17, UBB, UBC, UBE2G2, UBE2I, UBE2K, UBE2L3, UBE3A, UBQLN1, UBQLN4, UCHL5, UCN, UCN3, USP14, USP48, VAV1, VHL, VKORC1, VPS29, VWF, WDR74, WT1, WTIP, XIAP, XRCC6, XRN2, YBX1, YWHAB, YWHAH, YY1, ZAP70, ZBTB16, ZBTB20, ZBTB3, ZBTB9, ZNF496, ZNF579, ZYX

Column: 41598_2021_97418_MOESM2_ESM.xlsx-OCD-PPIs-Protein_1
Caption: (BioGRID)60. The GAD, SAD, PTSD, specific phobia, OCD, and panic disorder interactomes (Supplementary Data **S1**)  Supplementary Information 2
Genes (1348): A2M, AATF, ABCA1, ABCC2, ABL1, ABO, ACTA1, ACTA2, ACTB, ACTG1, ACTN2, ACTN4, ADA, ADAM17, ADAM9, ADGRB1, ADGRL1, ADNP, ADORA1, ADORA2A, ADRB1, ADRB2, ADRM1, AGTRAP, AHR, AKAP9, AKT1, AKT2, ALDOB, ALMS1, AMFR, ANP32B, ANXA1, ANXA7, AP1B1, AP1M1, AP2A2, AP2B1, AP2M1, APBB1, APC, APH1A, APOE, APP, APTX, AQP1, AR, ARF1, ARF6, ARFGAP1, ARHGAP32, ARHGDIB, ARHGEF15, ARHGEF7, ARID1A, ARID5A, ARIH2, ARL6IP1, ARL6IP5, ARNT, ARNT2, ARRB1, ARRB2, ARVCF, ASAP3, ASGR1, ASH2L, ASIC3, ASMTL, ASS1, ATF4, ATF5, ATF7IP, ATG9A, ATM, ATN1, ATP2B2, ATP2B4, ATXN1, ATXN7, AUP1, AURKA, AVP, BACE1, BAG1, BAP1, BARD1, BAZ1B, BCAR1, BCAS2, BCL2L11, BDNF, BEGAIN, BEX2, BEX3, BGN, BHLHE40, BIN1, BLK, BLM, BLMH, BLOC1S1, BMI1, BMP1, BMPR2, BMX, BNIP3, BRCA1, BRD4, BTF3, BTK, C4BPA, CACNA1A, CACNA1C, CADM1, CADPS, CALM1, CALM2, CALM3, CALR, CAMK2A, CAMK2B, CAMK2D, CAMK2G, CANX, CAPN1, CAPN2, CASC3, CASK, CASP1, CASP3, CASP6, CASP7, CASP8, CAV1, CAV2, CBFA2T3, CBL, CBS, CBX3, CBX4, CBX5, CCDC33, CCDC85B, CCK, CCKAR, CCKBR, CCNC, CCND1, CCNG1, CCNH, CCNT1, CCT2, CD14, CD28, CD46, CDC25B, CDC27, CDC34, CDC42, CDC5L, CDH10, CDH11, CDH15, CDH2, CDH4, CDH6, CDH7, CDH9, CDK1, CDK11B, CDK2, CDK20, CDK4, CDK5, CDK5R1, CDK6, CDK7, CDK8, CDK9, CDKN1A, CDKN1B, CDKN1C, CDON, CDT1, CEBPA, CEBPB, CEP126, CEP250, CEP70, CFL1, CFL2, CGGBP1, CHD3, CHD7, CHEK2, CHMP4A, CHUK, CILK1, CIRBP, CIT, CITED1, CKMT2, CLASP2, CLGN, CLIP2, CLK1, CLTC, CLU, CMTM5, CNKSR2, CNTN2, CNTNAP2, COASY, COL4A2, COL7A1, COMT, COPG1, COPS5, CPE, CRBN, CREB1, CREB3, CREBBP, CRH, CRHR1, CRIPT, CRK, CRKL, CRMP1, CRX, CRY1, CSF1, CSF1R, CSF2, CSF2RA, CSF2RB, CSNK1A1, CSNK1D, CSNK2A1, CSNK2B, CSPG4, CSRP1, CSTB, CTBP1, CTCF, CTNNA1, CTNNB1, CTNND1, CTNND2, CTR9, CUL3, CUL4B, CWC15, CXCL1, CYB5A, CYFIP1, CYFIP2, CYLD, CYP2C19, CYP2C9, CYP2D6, CYP2E1, DAB1, DACH1, DAPK3, DARS1, DAZAP2, DBI, DBN1, DCN, DCTN1, DDX1, DDX17, DDX3X, DDX5, DGCR6, DHX9, DIRAS3, DISC1, DKK3, DLG1, DLG2, DLG3, DLG4, DLGAP1, DLGAP2, DLGAP3, DLGAP4, DLK1, DLX2, DMC1, DMPK, DMTF1, DNAJA1, DNALI1, DNM2, DNMT1, DNMT3A, DNMT3L, DNTTIP2, DOK1, DOK4, DOK5, DPPA4, DRD1, DRD2, DRD3, DRD4, DRG1, DUT, DYNLL1, DYNLL2, DYNLT1, E2F1, EAPP, ECH1, ECHS1, EED, EEF1B2, EEF1G, EEF2, EFNB2, EFTUD2, EGFR, EHMT1, EHMT2, EIF2B2, EIF2S2, EIF4A1, EIF4A3, EIF4E, EIF4G1, EIF5A, ELANE, ELN, EMG1, EP300, EPAS1, EPB41, EPB41L1, EPB41L2, EPB41L3, EPHB2, EPRS1, ERBB2, ERBB3, ERBB4, ESR1, ESR2, ESRRA, ETS1, ETV4, EVL, EWSR1, EXOC1, EXOC4, EXOC5, EXOC7, EXOSC4, EZH2, F10, FAF2, FANCG, FANCL, FASLG, FBLN1, FBLN2, FBN1, FBN2, FBXO7, FEZ1, FEZ2, FGF10, FGFR1, FGFR4, FHL2, FHL3, FKBP1A, FKBP1B, FKBP4, FKBP5, FLII, FLNA, FLNB, FLT4, FMR1, FOXK2, FOXO1, FOXO3, FOXO4, FOXP1, FOXP2, FRAT1, FRS3, FSD2, FTL, FUBP1, FXR1, FXR2, FXYD1, FYN, FZD1, FZD4, FZD7, GAA, GABBR1, GABBR2, GABRA1, GAD1, GAD2, GADD45B, GADD45G, GAPDH, GAS7, GATA1, GATA2, GATA3, GCC1, GDF9, GFAP, GFI1B, GGA2, GIPC1, GIT1, GJA4, GJB1, GJB2, GJB6, GLI3, GLP1R, GLRX3, GLUL, GMEB1, GNA11, GNA12, GNA15, GNAI1, GNAI2, GNAI3, GNAO1, GNAQ, GNAZ, GNB1, GNB5, GNG13, GOLPH3L, GRB2, GRB7, GRIA1, GRIA2, GRIA3, GRID2, GRIK1, GRIK2, GRIK4, GRIN1, GRIN2A, GRIN2B, GRIN2C, GRIN2D, GRK3, GRN, GSK3A, GSK3B, GTF2B, GTF2E2, GTF2F1, GTF2H1, GTF2I, GTF2IRD1, GTF3C1, GUCY1A2, GZMB, H1-1, H2AC20, H2AX, H3-3A, H3-3B, H3-4, H3C1, H3C10, H4C1, HAP1, HBA1, HCK, HDAC1, HDAC3, HDAC4, HDAC5, HDAC6, HDAC8, HDAC9, HDLBP, HEY2, HEYL, HGS, HINFP, HIP1, HIPK2, HIVEP1, HK3, HLA-B, HLA-DRB3, HMG20A, HMGB1, HNF1A, HNF4A, HNRNPA1, HNRNPA2B1, HNRNPC, HNRNPD, HNRNPH2, HNRNPK, HNRNPUL1, HOMER1, HOXA1, HOXA10, HOXA13, HOXA2, HOXA5, HOXA9, HOXB1, HOXB7, HOXB8, HOXB9, HOXC11, HOXC4, HOXD10, HOXD4, HOXD9, HPCAL4, HPD, HSH2D, HSP90AA1, HSP90AB1, HSP90B1, HSPA1A, HSPA4, HSPA5, HSPA8, HSPB1, HSPB2, HSPG2, HTR1A, HTR1B, HTR2A, HTR2C, HTT, IFNG, IFT20, IFT54, IGF1R, IKBKB, IKBKG, IKZF1, IL13RA1, IL13RA2, IL16, IL24, IL3RA, IL7R, ILF3, IMMT, ING1, ING5, INS, IRAK1, IRAK3, ISL1, ITGB3BP, ITK, ITSN1, ITSN2, JADE1, JAK2, JUN, JUNB, JUND, JUP, KARS1, KAT2A, KAT2B, KAT5, KCNA2, KCNA3, KCNA4, KCNA5, KCND2, KCNF1, KCNJ10, KCNJ12, KCNJ2, KCNJ4, KCNJ6, KCTD17, KDM1A, KDM5A, KEL, KHDRBS1, KIF1A, KIF22, KIFAP3, KLF5, KLHL12, KLHL38, KMT2A, KPNA1, KPNA2, KPNA3, KPNA4, KRT1, KRT10, KRT13, KRT17, KRT18, KRT19, KRT20, KRT31, KRT40, KRT5, KRT6B, KRT7, KRT8, KRT9, KRTAP10-3, KRTAP10-7, KRTAP5-9, L3MBTL3, LAMA4, LAMA5, LAMB3, LAMC1, LAMC2, LAMC3, LAPTM5, LATS1, LBR, LCK, LCP2, LDB1, LDOC1, LGALS3, LIG1, LIMK1, LIMK2, LIN7A, LITAF, LMNA, LMO1, LMO2, LMO4, LNX1, LOX, LOXL1, LRIF1, LRP1, LRP2, LRP8, LRRC1, LUC7L2, LYN, LYPD3, LYST, LZTR1, MACF1, MAD2L1, MAFG, MAGEA12, MAGEA3, MAGEA8, MAGED1, MAGEH1, MAL2, MAOA, MAP1A, MAP1LC3B, MAP3K10, MAP3K3, MAPK1, MAPK11, MAPK12, MAPK13, MAPK14, MAPK3, MAPK8, MAPK9, MAPKAPK2, MAPRE1, MAPT, MARK2, MARK3, MARK4, MAU2, MAX, MBD1, MBD4, MBP, MBTPS1, MC1R, MC2R, MC3R, MC4R, MC5R, MCAM, MCM6, MCM7, MDC1, MDFI, MDM2, MECP2, MED1, MED12, MED13, MED14, MED16, MED17, MED18, MED20, MED21, MED23, MED24, MED25, MED26, MED27, MED28, MED31, MED4, MED6, MED7, MED8, MED9, MEIS1, MEIS2, MEN1, MEOX1, MEOX2, MEP1A, MET, MFHAS1, MGMT, MID1, MKNK2, MLX, MLXIPL, MMP17, MNAT1, MNT, MOG, MPDZ, MPG, MPHOSPH8, MRFAP1, MRFAP1L1, MRPL12, MRPL28, MSH2, MSH6, MSRB2, MT-CO2, MTA1, MTA2, MTNR1A, MTNR1B, MTOR, MTUS2, MUC1, MVP, MXD1, MXD3, MXD4, MXI1, MYBBP1A, MYC, MYH10, MYH6, MYO16, MYO1C, NAB2, NAP1L4, NAT2, NCAM1, NCK1, NCK2, NCOA1, NCOA2, NCOA3, NCOA4, NCOA6, NCOR1, NCOR2, NCSTN, NDC80, NDOR1, NEDD4, NEDD4L, NELFB, NFKB1, NFKB2, NFKBIA, NFKBIB, NGB, NGFR, NHLH1, NID1, NID2, NIF3L1, NINJ1, NIPBL, NKAP, NKX2-2, NLK, NME3, NMI, NOMO1, NONO, NOS1, NOS3, NPM1, NPPA, NPR1, NR0B1, NR0B2, NR1H4, NR1I2, NR1I3, NR2C1, NR2C2, NR2F1, NR2F6, NR3C1, NR4A2, NRDC, NRG1, NRIP1, NSD1, NSD2, NSF, NTF3, NTF4, NTRK1, NTRK2, NTRK3, NUCB1, NUCLEOLIN, NUDT21, NUFIP1, NUFIP2, NUMA1, NUMB, NUP58, OCRL, OGT, OLIG1, OLIG2, OPRD1, OPRM1, OPTN, OSGIN1, OSTF1, OTUB1, OTX1, OXT, OXTR, P4HB, PA2G4, PAF1, PAH, PAK1, PAK2, PAK4, PAK6, PAM, PAPPA, PATJ, PAWR, PAX5, PAX6, PBX1, PBX2, PBX3, PCBD1, PCBP1, PCDH1, PCNA, PDE1B, PDIA3, PDIA6, PDK2, PDX1, PEG10, PELP1, PEX6, PFN1, PFN2, PGR, PHB1, PIAS1, PIAS2, PIAS3, PIAS4, PICK1, PIK3CA, PIK3R1, PIK3R2, PIK3R3, PIN1, PITX1, PJA1, PKD1, PKN1, PKNOX1, PKP1, PKP2, PKP4, PLCG1, PLCG2, PLD2, PLEKHB2, PLN, PLSCR1, PML, PNMA2, PNN, POLA1, POLR2A, POLR2C, POLR2D, POLR2G, POMC, POR, POT1, POU1F1, POU2AF1, POU2F1, POU2F2, PPARA, PPARG, PPARGC1A, PPIA, PPIB, PPID, PPIG, PPL, PPM1A, PPM1D, PPM1G, PPP1CA, PPP1CC, PPP1R12A, PPP1R15A, PPP2CA, PPP2CB, PPP2R1A, PPP2R5A, PPP5C, PQBP1, PRDM2, PRDX1, PRKAA1, PRKAB2, PRKACA, PRKAR1A, PRKCA, PRKCB, PRKCD, PRKCE, PRKCG, PRKCQ, PRKCSH, PRKG1, PRKN, PRMT1, PRMT2, PRMT5, PRMT6, PRNP, PRPF31, PRPF40A, PRPF6, PRPF8, PRRX1, PRSS23, PRSS8, PRTN3, PSAP, PSEN1, PSEN2, PSG3, PSMA1, PSMC3, PSMC5, PSMD1, PSMD14, PSMD2, PSMD4, PSPC1, PTCD3, PTEN, PTGES3, PTK2, PTK2B, PTMA, PTN, PTPA, PTPN1, PTPN11, PTPN6, PTPRF, PXN, QKI, QRICH1, RAB1A, RAB5A, RAB8A, RAC1, RAC3, RACK1, RAD17, RAD21, RAD23A, RAD23B, RAF1, RANBP9, RARA, RASA1, RASGRF1, RBBP4, RBBP5, RBBP7, RBCK1, RBFOX2, RBM10, RBM14, RBM23, RBM39, RBM4, RBPMS, RBX1, RDX, REL, RELA, REST, RFC1, RFC2, RFC4, RFC5, RGS2, RGS3, RHEB, RHOA, RHOBTB2, RHOU, RIDA, RIPK1, RLIM, RNF14, RNF2, RNF20, RNF4, RNF5, ROCK1, RPGR, RPL10, RPL13, RPL13A, RPL35A, RPL5, RPL9, RPS10, RPS15A, RPS24, RPS3A, RPS6KA1, RPS6KA3, RPS6KA5, RPS6KB1, RPS6KB2, RRBP1, RTN1, RUNX1T1, RXRA, RYR2, RYR3, S100B, S1PR1, SAFB, SAP30, SBF1, SCLY, SCN5A, SCTR, SDC2, SDCBP, SDCBP2, SEMA4B, SEMA4C, SENP3, SERBP1, SERPINB5, SERPINH1, SERTAD1, SET, SETD5, SETD7, SETDB1, SF1, SF3B2, SFPQ, SGCE, SGK1, SGTA, SH2B2, SH2D1A, SH2D2A, SH2D4A, SH3GL3, SH3GLB1, SHANK1, SHANK2, SHBG, SHC1, SHC3, SHD, SHMT2, SIAH1, SIAH2, SIN3A, SIRT1, SKI, SKIL, SKP2, SLC12A4, SLC1A1, SLC22A3, SLC30A9, SLC6A3, SLC6A4, SLU7, SMAD2, SMAD3, SMAD4, SMAD9, SMARCA1, SMARCA2, SMARCA4, SMARCA5, SMARCB1, SMARCC2, SMARCD1, SMARCD3, SMARCE1, SMC1A, SMC3, SMCR8, SMN1, SMN2, SMURF1, SMYD2, SNCA, SNRPC, SNRPN, SNTA1, SNX4, SOCS1, SOCS3, SOD1, SORT1, SOS1, SOX10, SOX9, SP1, SP100, SP3, SPAG5, SPI1, SPINK1, SPP1, SPRR2A, SPRY2, SPTAN1, SPTB, SPTBN1, SQSTM1, SRC, SREBF1, SREBF2, SRF, SRI, SRPK1, SRPK2, STAG1, STAG2, STAT1, STAT3, STAT5A, STAU1, STBD1, STK16, STRN, STUB1, STX1A, STXBP1, SUMO1, SUMO2, SUMO3, SUV39H1, SUV39H2, SVIL, SYK, SYMPK, SYNGAP1, TAB2, TACC1, TADA3, TAF10, TAF1A, TAF1B, TAF2, TAF4, TAF9, TAL1, TALDO1, TAP1, TAT, TBL1X, TBP, TCERG1, TCF19, TCF20, TCF3, TCF4, TCHP, TDG, TDO2, TERF2IP, TFCP2, TFF1, TGFB1I1, TGFBR1, TGM2, THAP1, THRA, THRB, TINF2, TK1, TLE5, TMED10, TMEM176A, TMSB4X, TNF, TNFAIP3, TNFRSF14, TNFRSF1A, TNFRSF1B, TOP1, TOP3B, TOR1A, TOR1AIP1, TP53, TP53BP2, TPR, TRADD, TRAF2, TRAF6, TRAM1, TRIM2, TRIM24, TRIM25, TRIM28, TRIO, TRIP10, TRIP12, TRIP13, TSC2, TSPO, TSPOAP1, TTC19, TTC23, TTC3, TUBA1B, TUBA4A, TUBB, TUBB3, TUBGCP4, UBA1, UBAC1, UBB, UBC, UBE2D1, UBE2D2, UBE2D3, UBE2E1, UBE2E3, UBE2G1, UBE2G2, UBE2I, UBE2K, UBE2L3, UBE2L6, UBE2N, UBE3A, UBQLN1, UBQLN2, UBQLN4, UCHL5, UCP2, USF1, USP20, USP8, UTP14A, VCP, VDR, VTN, WAS, WBP2, WDR41, WDR5, WIZ, XBP1, XRCC6, XRN2, YBX1, YES1, YWHAB, YWHAE, YWHAG, YWHAH, YWHAQ, YWHAZ, YY1, ZBTB16, ZBTB17, ZBTB6, ZC4H2, ZCCHC10, ZDHHC17, ZFP36, ZFYVE26, ZHX1, ZMYM5, ZNF250, ZNF446, ZNF451, ZNF518A, ZNF655, ZNHIT3, ZYX

Column: 41598_2021_97418_MOESM2_ESM.xlsx-OCD-PPIs-Protein_2
Caption: (BioGRID)60. The GAD, SAD, PTSD, specific phobia, OCD, and panic disorder interactomes (Supplementary Data **S1**)  Supplementary Information 2
Genes (1587): AATF, ABCA5, ABCC2, ACE, ACTA1, ACTB, ACTBL2, ACTG1, ACTR3, ADAM17, ADAM9, ADGRL1, ADNP, ADORA1, ADORA2A, ADRM1, AFTPH, AGO3, AGR3, AGTRAP, AGXT2, AHSP, AKAP13, AKAP5, AKAP9, AKT2, ALYREF, ANGPTL4, ANKS1B, ANP32B, ANXA7, AP1M1, AP2B1, AP2M1, AP4M1, AP4S1, APBB1, APC, APH1A, APH1B, APOE, APP, APTX, AR, ARC, ARF1, ARF6, ARFGAP1, ARHGAP32, ARHGDIB, ARHGEF15, ARHGEF7, ARID1A, ARID5A, ARIH2, ARL6IP1, ARL6IP5, ARNT, ARNT2, ARRB1, ARRB2, ASAP3, ASGR1, ASH2L, ASIC3, ASMTL, ASPM, ASS1, ATAD2, ATF4, ATF5, ATF6, ATF7IP, ATG9A, ATM, ATN1, ATP13A2, ATP2C1, ATXN1, ATXN1L, ATXN7, AURKA, BACE1, BAG1, BAP1, BARD1, BAZ1B, BCAR1, BCAS2, BCAS3, BCL2L11, BDNF, BEGAIN, BEND7, BEX2, BEX3, BGN, BHLHE40, BIN1, BLM, BLMH, BLNK, BLOC1S1, BMX, BOC, BPY2, BPY2B, BPY2C, BRCA1, BRD4, BTF3, BTK, C1orf94, C4BPA, C9orf72, CABP1, CACNB3, CACNG2, CADM1, CADPS, CADPS2, CALCOCO1, CALM1, CALM2, CALM3, CALR, CALY, CAMK2A, CAMK2B, CAMK2D, CAMK2G, CAMK2N1, CAPN1, CASC3, CASK, CASP1, CASP3, CASP6, CASP7, CASP8, CASZ1, CAV1, CAV2, CBFA2T3, CBL, CBLL1, CBX3, CBX4, CBX5, CCDC196, CCDC33, CCDC85B, CCKAR, CCKBR, CCND1, CCNG1, CCNH, CCNT1, CCT2, CD46, CDC25B, CDC27, CDC42, CDC42BPA, CDC5L, CDCA5, CDH10, CDH11, CDH15, CDH18, CDH2, CDH4, CDH7, CDH9, CDK1, CDK11B, CDK2, CDK20, CDK4, CDK5, CDK5R1, CDK6, CDK7, CDK8, CDK9, CDKL5, CDKN1A, CDKN1B, CDKN1C, CDON, CDT1, CEBPA, CEBPB, CEBPZ, CELF1, CEP126, CEP250, CEP63, CEP70, CFL1, CFL2, CGGBP1, CHD3, CHD7, CHD8, CHD9, CHEK2, CHFR, CHTF18, CHUK, CILK1, CIRBP, CIT, CITED1, CLASP1, CLASP2, CLIC6, CLIP2, CLTC, CLU, CMTM5, CNKSR2, CNST, CNTN2, CNTNAP2, CNTROB, COASY, COL4A2, COL7A1, COMT, COPG1, COPG2, COPS4, COPS5, CPE, CPEB2, CRBN, CREB1, CREB3, CREB3L1, CREBBP, CRHR1, CRHR2, CRIPT, CRK, CRKL, CRMP1, CRX, CSF1R, CSF2RA, CSF2RB, CSNK1A1, CSNK1D, CSNK2A1, CSNK2B, CSPG4, CSRP1, CSTPP1, CTBP1, CTCF, CTNNA1, CTNNB1, CTNND1, CTNND2, CTR9, CUEDC2, CUL3, CUL4B, CWC15, CXCL1, CYFIP1, CYFIP2, CYLD, CYP2D6, CYP2E1, DAB1, DACH1, DAP3, DAPK3, DAZAP2, DBI, DCAF6, DCN, DCTN1, DDX1, DDX17, DDX3X, DDX5, DDX54, DGCR6, DHX9, DIRAS3, DISC1, DKK3, DLG1, DLG2, DLG3, DLG4, DLGAP1, DLGAP2, DLGAP3, DLGAP4, DLK1, DLX2, DMC1, DMPK, DMTF1, DNAJA1, DNAJB4, DNAJC14, DNALI1, DNM2, DNM3, DNMT1, DNMT3A, DNMT3L, DNTTIP2, DOK1, DOK4, DOK5, DPM1, DPPA2, DPPA4, DPY30, DRD1, DRD2, DUSP10, DUT, DYNLL1, DYNLL2, DYNLT1, E2F1, EAPP, ECH1, ECHS1, EED, EEF1B2, EEF1G, EFHC2, EFNB2, EFTUD2, EGFR, EHMT1, EHMT2, EID1, EIF2B2, EIF2S2, EIF3F, EIF3I, EIF4A3, EIF4E, EIF4ENIF1, EIF4G1, EIF5A, ELN, ELP1, ELSPBP1, EMG1, EP300, EPAS1, EPB41, EPB41L1, EPB41L2, EPB41L3, EPG5, EPHB2, EPSTI1, ERBB2, ERBB3, ERBB4, ERBIN, ERCC6L, ERRFI1, ESR1, ESR2, ESRRA, ETS1, ETV4, EVL, EWSR1, EXOC1, EXOC4, EXOC5, EXOC7, EXOSC4, EZH2, F11R, F8A1, FAF2, FAM131C, FANCG, FANCL, FARSA, FASLG, FBH1, FBLN1, FBLN2, FBN1, FBN2, FBXO2, FBXO7, FCN1, FEZ1, FEZ2, FGFR1, FGFR4, FHL2, FHL3, FICD, FKBP10, FKBP1A, FKBP1B, FKBP4, FKBP5, FLII, FLNA, FLNB, FOXK2, FOXO1, FOXO3, FOXO4, FOXP1, FOXP2, FOXP4, FRAT1, FRS2, FRS3, FSD2, FUBP1, FXR1, FXR2, FXYD1, FYN, FZD1, FZD2, FZD4, FZD7, GAA, GABARAP, GABBR1, GABBR2, GABRA1, GAD2, GADD45B, GADD45G, GAPDH, GAS7, GATA1, GATA2, GATA3, GATM, GCC1, GDA, GDF9, GEMIN4, GFAP, GFI1B, GGA2, GIPC1, GIT1, GJB1, GJB2, GJB6, GLCE, GLI3, GLP1R, GLRX3, GLS2, GLUL, GMEB1, GNA11, GNA12, GNA13, GNA15, GNAI1, GNAI2, GNAI3, GNAO1, GNAQ, GNAZ, GNB1, GNB5, GNG13, GOLGA5, GOLPH3L, GPRASP1, GPRASP2, GRAMD2B, GRB2, GRB7, GRIA1, GRIA2, GRIA3, GRID2, GRIK1, GRIK2, GRIK4, GRIK5, GRIN1, GRIN2A, GRIN2B, GRIN2C, GRIN2D, GRIN3A, GRIN3B, GRIP1, GRIP2, GRK3, GRN, GRWD1, GSDMB, GSK3A, GSK3B, GTF2B, GTF2E2, GTF2F1, GTF2H1, GTF2I, GTF2IRD1, GTF2IRD2, GTF3C1, GUCY1A2, GZMB, H1-1, H2AC20, H2AP, H2AX, H2BC5, H3-3A, H3-3B, H3-4, H3C1, H3C10, H3C14, H3C15, H4C1, H4C16, HAP1, HBP1, HCK, HDAC1, HDAC3, HDAC4, HDAC5, HDAC6, HDAC8, HDAC9, HDLBP, HEXIM1, HEY2, HEYL, HGS, HINFP, HIP1, HIP1R, HIPK2, HIVEP1, HK3, HLA-B, HMG20A, HMGB1, HNF1A, HNF4A, HNRNPA0, HNRNPA1, HNRNPA2B1, HNRNPC, HNRNPD, HNRNPH2, HNRNPK, HNRNPUL1, HOMER1, HOXA1, HOXA10, HOXA2, HOXA5, HOXA9, HOXB1, HOXB7, HOXB9, HOXC11, HOXC4, HOXD10, HOXD4, HOXD9, HPCAL4, HPD, HPS6, HRH3, HSH2D, HSP90AA1, HSP90AB1, HSP90B1, HSPA1A, HSPA4, HSPA5, HSPA8, HSPB1, HSPB2, HSPG2, HTR1A, HTR1B, HTR1D, HTR2A, HTR2C, HTR3A, HTRA4, HTT, HYPK, IFNG, IFT20, IFT54, IGF1R, IHO1, IKBKB, IKBKG, IKZF1, IL13RA1, IL13RA2, IL16, IL24, IL3RA, IL7R, ILF3, IMMT, INCA1, ING1, ING5, INPP5K, INS, INTS12, IRAK1, IRAK3, ISL1, ITGB3BP, ITIH5, ITK, ITSN1, ITSN2, JADE1, JAK2, JAKMIP1, JMJD1C, JUN, JUNB, JUND, JUP, KARS1, KAT2A, KAT2B, KAT5, KCNA1, KCNA2, KCNA3, KCNA4, KCNA5, KCND2, KCNE2, KCNJ10, KCNJ12, KCNJ2, KCNJ4, KCNJ6, KCNJ9, KCTD17, KCTD6, KDM1A, KDM5A, KEL, KHDRBS1, KIAA1958, KIDINS220, KIF13A, KIF13B, KIF1A, KIF1B, KIF22, KIFAP3, KITLG, KLHL12, KLHL38, KLK5, KLK9, KMT2A, KMT5B, KPNA1, KPNA2, KPNA3, KPNA4, KRT10, KRT13, KRT17, KRT18, KRT19, KRT20, KRT27, KRT31, KRT40, KRT5, KRT7, KRT8, KRTAP10-3, KRTAP10-7, KRTAP26-1, KRTAP5-9, L3MBTL3, LAMA4, LAMA5, LAMB3, LAMC1, LAMC2, LAMC3, LAPTM5, LARS1, LAT, LATS1, LCK, LCOR, LCP2, LCT, LDAF1, LDB1, LDLRAD1, LDOC1, LGALS3, LIG1, LIMK1, LIMK2, LIN7A, LIN7B, LITAF, LMNA, LMO1, LMO2, LMO4, LNX1, LNX2, LOX, LOXL1, LRATD2, LRFN1, LRIF1, LRP1, LRP2, LRP8, LRRC1, LRRC18, LRRC7, LRRK1, LRRK2, LSM8, LUC7L2, LYN, LYPD3, LYST, LYZ, LZTR1, MACF1, MAD2L1, MAFG, MAGEA3, MAGEA8, MAGEB18, MAGEB6, MAGED1, MAGEH1, MAGI3, MAL2, MAP1A, MAP1LC3B, MAP3K10, MAP3K3, MAPK1, MAPK11, MAPK12, MAPK13, MAPK14, MAPK3, MAPK8, MAPK9, MAPKAPK2, MAPRE1, MAPT, MARK1, MARK3, MARK4, MAX, MBD1, MBD3L1, MBD4, MBP, MBTPS1, MC4R, MCAM, MCM6, MCM7, MDC1, MDFI, MDM2, MECP2, MED1, MED10, MED12, MED13, MED14, MED16, MED17, MED18, MED20, MED21, MED23, MED24, MED25, MED26, MED27, MED28, MED29, MED31, MED4, MED6, MED7, MED8, MED9, MEIS1, MEIS2, MEN1, MEOX1, MEOX2, MEP1A, MET, MFAP2, MFHAS1, MGMT, MIB2, MID1, MKNK2, MLX, MLXIPL, MMP17, MMS19, MNAT1, MNT, MOB1A, MOB3C, MPDZ, MPG, MPHOSPH8, MRC2, MRFAP1, MRFAP1L1, MRI1, MRPL28, MSH2, MSH6, MSI2, MSRB2, MT-CO2, MTA1, MTA2, MTCH2, MTHFD1, MTM1, MTMR3, MTNR1A, MTNR1B, MTOR, MTSS1, MTUS2, MUC1, MVP, MXD1, MXD3, MXD4, MXI1, MYBBP1A, MYC, MYH10, MYH6, MYO16, MYO1C, NAB2, NANOG, NAP1L4, NAV1, NCAM1, NCAPG2, NCK1, NCK2, NCKIPSD, NCOA1, NCOA2, NCOA3, NCOA4, NCOA6, NCOA7, NCOR1, NCOR2, NCS1, NCSTN, NDC80, NDFIP1, NDOR1, NDRG1, NDUFA13, NDUFB10, NEDD4, NEDD4L, NELFB, NELFCD, NFKB1, NFKB2, NFKBIA, NFKBIB, NGB, NGFR, NHERF4, NHLH1, NID1, NID2, NIF3L1, NINJ1, NIPBL, NKAP, NLGN1, NLGN2, NLGN3, NLGN4X, NLK, NME3, NMI, NMNAT1, NOMO1, NOMO2, NONO, NOS1, NOS3, NPM1, NPPA, NPR1, NR0B2, NR1H4, NR1I2, NR1I3, NR2C1, NR2C2, NR2F1, NR3C1, NR4A2, NRG1, NRIP1, NSD1, NSD2, NSD3, NSF, NSMCE2, NTF3, NTF4, NTM, NTRK1, NTRK2, NTRK3, NUCB1, NUCLEOLIN, NUDT18, NUDT21, NUFIP1, NUFIP2, NUMA1, NUMB, NUP58, NYAP1, NYAP2, OCRL, OGT, OLIG1, OLIG2, OPRD1, OPRM1, OPTN, OSGIN1, OSTF1, OTUB1, OTX1, OXT, OXTR, P4HB, PA2G4, PACSIN1, PAF1, PAGR1, PAK1, PAK2, PAK4, PAK6, PAM, PANK4, PAPPA, PAPPA2, PARVA, PATJ, PAWR, PAX5, PAX6, PBX1, PBX2, PBX3, PCBD1, PCBP1, PCDH1, PCDH10, PCNA, PDIA3, PDIA6, PDIK1L, PDK2, PDX1, PEG10, PELP1, PEX11B, PEX6, PFN1, PFN2, PGC, PGR, PHB1, PHB2, PHETA2, PHKG1, PIAS1, PIAS2, PIAS3, PIAS4, PICK1, PIK3CA, PIK3R1, PIK3R2, PIK3R3, PIN1, PIP4P2, PITX1, PJA1, PKD1, PKN1, PKNOX1, PKP1, PKP2, PKP4, PLCG1, PLCG2, PLD2, PLEKHB2, PLN, PLSCR1, PML, PNMA2, PNN, PNRC1, PNRC2, POLA1, POLE4, POLR1B, POLR2A, POLR2C, POLR2D, POLR2G, POMC, PON2, POR, POT1, POU1F1, POU2AF1, POU2F1, POU2F2, POU4F1, POU4F2, PPARA, PPARG, PPARGC1A, PPARGC1B, PPCDC, PPIA, PPIB, PPID, PPIE, PPIG, PPL, PPM1A, PPM1D, PPM1G, PPP1CA, PPP1CC, PPP1R12A, PPP1R15A, PPP1R15B, PPP1R9B, PPP2CA, PPP2CB, PPP2R1A, PPP2R5A, PPP5C, PQBP1, PRAG1, PRDM2, PRDX1, PRG2, PRKAA1, PRKAB2, PRKACA, PRKAR1A, PRKCA, PRKCB, PRKCD, PRKCE, PRKCG, PRKCQ, PRKCSH, PRKG1, PRKN, PRMT1, PRMT2, PRMT5, PRMT6, PRNP, PRPF19, PRPF31, PRPF38A, PRPF40A, PRPF40B, PRPF6, PRPF8, PRRX1, PRSS23, PRSS50, PRTN3, PSAP, PSEN1, PSEN2, PSENEN, PSMA1, PSMC3, PSMC3IP, PSMC5, PSMD1, PSMD14, PSMD2, PSMD4, PSPC1, PTCD3, PTEN, PTGES3, PTK2, PTK2B, PTMA, PTN, PTPA, PTPN1, PTPN11, PTPN6, PTPRF, PTPRG, PWP2, PXN, QDPR, QKI, QRICH1, RAB14, RAB1A, RAB5A, RAB6A, RAB8A, RAC1, RAC3, RACK1, RAD17, RAD18, RAD21, RAD23A, RAD23B, RAF1, RANBP9, RARA, RASA1, RASGRF1, RBBP4, RBBP5, RBBP7, RBCK1, RBFOX2, RBM10, RBM14, RBM23, RBM39, RBM4, RBPMS, RBX1, RC3H1, RDX, REL, RELA, REST, REXO4, RFC1, RFC2, RFC4, RFC5, RFX4, RFX6, RGS2, RGS3, RGS4, RHEB, RHOBTB2, RHOU, RIDA, RIMS1, RIN3, RIPK1, RLIM, RMI1, RNF14, RNF2, RNF20, RNF4, RNF5, ROCK1, RPGR, RPL10, RPL13, RPL13A, RPL35A, RPL5, RPL9, RPS10, RPS15A, RPS24, RPS3A, RPS6KA1, RPS6KA3, RPS6KA5, RPS6KB1, RPS6KB2, RRBP1, RTCB, RTN1, RUNX1T1, RWDD4, RXRA, RYBP, RYR2, RYR3, S100B, S1PR1, SACS, SAFB, SAFB2, SAP30, SARNP, SARS2, SAXO6, SBF1, SCAMP1, SCLY, SCN5A, SCRIB, SCTR, SDC2, SDCBP, SDCBP2, SEC61A1, SELENOS, SEMA4B, SEMA4C, SEMA4F, SEMA4G, SENP3, SERBP1, SERPINB5, SERTAD1, SET, SETD2, SETD5, SETD7, SETDB1, SF1, SF3B2, SFPQ, SGCE, SGK1, SGTA, SH2B1, SH2B2, SH2D1A, SH2D1B, SH2D2A, SH2D4A, SH3GL3, SH3GLB1, SHANK1, SHANK2, SHANK3, SHBG, SHC1, SHC2, SHC3, SHD, SHMT2, SIAH1, SIAH2, SIN3A, SIPA1L1, SIRT1, SIRT6, SKI, SKIL, SKP2, SLA2, SLC12A4, SLC1A1, SLC1A2, SLC30A9, SLC6A3, SLC6A4, SLPI, SLU7, SMAD2, SMAD3, SMAD4, SMAD9, SMARCA1, SMARCA2, SMARCA4, SMARCA5, SMARCB1, SMARCC2, SMARCD1, SMARCD3, SMARCE1, SMC1A, SMC1B, SMC3, SMN1, SMN2, SMURF1, SMYD2, SMYD3, SNCA, SND1, SNRPC, SNRPN, SNTA1, SNX4, SNX6, SOCS1, SOCS3, SOD1, SORT1, SOS1, SOX10, SOX18, SOX8, SOX9, SP1, SP100, SP3, SPAG5, SPI1, SPINK1, SPP1, SPRED1, SPRR2A, SPRY2, SPTAN1, SPTB, SPTBN1, SPTLC1, SQSTM1, SRA1, SRC, SREBF1, SREBF2, SRF, SRI, SRPK1, SRPK2, SSH3, SSTR5, SSU72, STAG1, STAG2, STAT1, STAT3, STAT5A, STAU1, STK16, STRN, STUB1, STX1A, STXBP1, SUMO1, SUMO2, SUMO3, SUSD1, SUV39H1, SUV39H2, SVEP1, SVIL, SYK, SYMPK, SYNCRIP, SYNGAP1, TAB2, TACC1, TADA3, TAF10, TAF1A, TAF1B, TAF2, TAF4, TAF9, TAL1, TAMALIN, TANC1, TAP1, TASP1, TAT, TBC1D14, TBL1X, TBL1XR1, TBL2, TBP, TCERG1, TCF19, TCF20, TCF3, TCF4, TCHP, TDG, TDO2, TDRD3, TEKT1, TERF2IP, TFCP2, TFF1, TGFB1I1, TGFBR1, TGM2, THAP1, THRA, THRB, TINF2, TK1, TMED10, TMEM176A, TMEM79, TMSB4X, TNF, TNFAIP3, TNFRSF14, TNFRSF1A, TNFRSF1B, TOP1, TOP3B, TOPBP1, TOR1AIP1, TOR1AIP2, TOR1B, TP53, TP53BP2, TPR, TRADD, TRAF2, TRAF6, TRAFD1, TRAM1, TRIB3, TRIM15, TRIM2, TRIM24, TRIM25, TRIM28, TRIM59, TRIM65, TRIO, TRIP10, TRIP12, TRIP13, TRIP4, TRRAP, TSC2, TSPOAP1, TTC19, TTC23, TTC23L, TTC3, TUBA1B, TUBA1C, TUBA4A, TUBB, TUBB3, TUBGCP4, TXNRD1, UBA1, UBAC1, UBASH3B, UBB, UBC, UBE2D1, UBE2D2, UBE2D3, UBE2E1, UBE2E3, UBE2G1, UBE2G2, UBE2I, UBE2K, UBE2L3, UBE2L6, UBE2N, UBE3A, UBE4B, UBQLN1, UBQLN2, UBQLN4, UCHL5, UIMC1, UPF3B, USF1, USP20, USP48, USP8, USP9Y, UTP14A, VAPA, VAV3, VCP, VDR, VKORC1, VTN, WAPL, WAS, WBP2, WDR5, WDR83, WIPI1, WIZ, WLS, WNT2B, WNT3A, XAGE3, XBP1, XK, XRCC6, XRN2, YARS1, YBX1, YES1, YOD1, YWHAB, YWHAE, YWHAG, YWHAH, YWHAQ, YWHAZ, YY1, ZBTB16, ZBTB17, ZBTB6, ZC4H2, ZCCHC10, ZDHHC17, ZFP36, ZFYVE19, ZFYVE26, ZHX1, ZMAT2, ZMIZ1, ZMYM3, ZMYM5, ZNF250, ZNF350, ZNF398, ZNF446, ZNF451, ZNF655, ZNF80, ZNHIT3, ZYX
